Paper: PMC12315637
Gene lists read by software from the paper's tables and supplementary files (Rummagene). Names were converted to human gene symbols, whatever the organism studied; row order is not kept.

Column: JERD-37-2134.nxml-TABLE_2-Background
Genes (7): MT-ND3, MT-ND4, MT-ND1, BCAM, MT-ND2, MT-ND5, MT-ND6
